Source: Rummagene, which extracts columns of genes from supplementary tables. Genes are given as human symbols even where the study used another organism, and not in the table's order.

Genes (37): ADRA2A ALX4 APOBR ARHGAP39 CBLB DDX39A FOSL1 GLIS3 GNA15 GPR132 HELZ2 HLX HNRNPF HSD17B14 IRX1 METRNL MMP25 MYADM NGFR P2RX1 PITPNC1 RARA RASGEF1B RELT RNF217 S1PR4 SERTAD1 SIK1 SIX4 SLC2A14 SLC45A4 SPTBN5 SYTL1 TBX4 TGFA TMEM204 ZSWIM4
Column: epi-10-1033.nxml-Table_2-Gene
Caption: and absolute logFC <0.5 datasets, we identified 32 (pretraining) and six (post-training) overlapping genes (**Table 2**)  List of genes with absolute difference in methylation <5% (q <0.1) in reduced representation bisulfite sequencing dataset and absolute logFC <0.5 in RNA sequencing dataset (q <0.1), comparing adipose tissue biopsies collected at basal time and 20 min (20′), 1 h (60′) or 4 h (240′) after acute exercise, before (pre) or after (post) the exercise training programADRA2AALX4APOBRARHGAP39CBLBDDX39AFOSL1GLIS3GNA15GPR132HELZ2HLXHNRNPFHSD17B14IRX1METRNLMMP25MYADMNGFRP2RX1PITPNC1RARARASGEF1BRELTRNF217S1PR4SERTAD1SIK1SIX4SLC2A14SLC45A4SPTBN5SYTL1TBX4TGFATMEM204ZSWIM4

Genes (105): ACP5 ACTN1 ADM2 AMFR AP1S2 ATP11B B3GALT6 BARHL1 BATF3 C7orf25 C8orf34 CACNA1G CASD1 CCND2 CD81 CEP104 CHMP6 CNOT11 CNTFR COLEC12 COPG1 DDX23 DNAL4 E2F6 EIF4EBP1 ETV5 FEZF2 FGF19 FOXJ2 FOXK1 FOXP1 GAREM2 GFOD1 GNAS GPR153 GRK5 HLX HP1BP3 HTR7 IHH IL20RA ITGAV JADE2 JPH4 KCNIP2 KIF1C KLHL21 KLHL36 LRRC32 LYL1 MAP4K5 MATN2 MTMR12 MTSS1 MYCBP2 MYDGF MYRIP NAP1L4 NCBP2AS2 NFATC3 NIBAN3 NOVA1 NSD2 PANK1 PARP14 PHKA1 PIP5K1B PLEKHH1 PLEKHN1 PPP1R3G PRKCA PSD3 PTPRN2 PWWP3A RAB14 RAB15 RAMP1 RBM6 ROR2 RPL36 SCCPDH SCN1B SHCBP1 SLC1A5 SLC4A3 SNAP23 SOCS6 SPMIP4 SRSF5 SSB SSTR2 STOX2 SYNCRIP TAB3 TBPL1 TGFBR3 THAP12 TMCO1 TMEM9 UBE2N ZBTB40 ZFP41 ZIC2 ZNF318 ZNF678
Column: epi-10-1033-s11.xlsx-DMRs-ENSEMBL
Caption: Click here for additional data file

Genes (105): ACP5 ACTN1 ADM2 AMFR AP1S2 ATP11B B3GALT6 BARHL1 BATF3 C7orf25 C8orf34 CACNA1G CASD1 CCND2 CD81 CEP104 CHMP6 CNOT11 CNTFR COLEC12 COPG1 DDX23 DNAL4 E2F6 EIF4EBP1 ETV5 FEZF2 FGF19 FOXJ2 FOXK1 FOXP1 GAREM2 GFOD1 GNAS GPR153 GRK5 HLX HP1BP3 HTR7 IHH IL20RA IQCJ-SCHIP1 ITGAV JADE2 JPH4 KCNIP2 KIF1C KLHL21 KLHL36 LRRC32 LYL1 MAP4K5 MATN2 MTMR12 MTSS1 MYCBP2 MYDGF MYRIP NAP1L4 NCBP2AS2 NFATC3 NIBAN3 NOVA1 NSD2 PANK1 PARP14 PHKA1 PIP5K1B PLEKHH1 PLEKHN1 PPP1R3G PRKCA PSD3 PTPRN2 RAB14 RAB15 RAMP1 RBM6 ROR2 RPL36 SCCPDH SCN1B SHCBP1 SLC1A5 SLC4A3 SNAP23 SOCS6 SPMIP4 SRSF5 SSB SSTR2 STOX2 SYNCRIP TAB3 TBPL1 TGFBR3 THAP12 TMCO1 TMEM9 UBE2N ZBTB40 ZFP41 ZIC2 ZNF318 ZNF678
Column: epi-10-1033-s11.xlsx-DMRs-SYMBOL
Caption: Click here for additional data file

Genes (535): AACS ABCD4 ACTB ACTN3 ACVR1 ADAMTS18 ADCY1 ADCY4 ADGRB1 ADGRL2 ADIPOR1 ADRA1D ADRA2A AFG2B AIRE ALG10 ALKAL2 ALLC ALX4 AMOTL2 ANKHD1 ANKRD46 ANKRD62 ANKRD63 APLF APOBR AQP12A ARHGAP23 ARHGAP39 ARHGEF16 ARHGEF4 ARHGEF7 ARPP19 ARVCF ASS1 ATP1B1 ATP8B1 BAIAP2L2 BAZ2B BCAP31 BCL11A BCOR BFSP1 BLVRA BMP4 BPNT2 BRI3 BRSK2 BTBD2 C1orf159 C2CD4D C8orf76 C9orf43 C9orf50 CA7 CACNA1A CACNA1C CADM3 CAMSAP3 CAPN15 CASKIN1 CBLN4 CBX2 CBY3 CCND2 CD24 CD38 CDC50B CDH15 CDIPT CDK3 CELF5 CEND1 CEP295 CES4A CETN1 CHLSN CHMP6 CHP2 CIPC CKAP4 CLEC16A CLSTN1 CNTNAP1 COPS6 COQ3 CRABP2 CRB2 CREB1 CREBZF CRIP2 CSK CTXN1 CUX1 CYB5R3 CYP26B1 CYP2W1 CYP4X1 CYTH1 DCAF15 DCUN1D4 DDX39A DDX47 DENND1B DENND2B DGKQ DGKZ DHRS3 DLEC1 DNAAF2 DNAH17 DNAH5 DNLZ DOCK8 DPF1 DPP3 DPYSL2 DRC3 DRD3 DTNB DUS4L DUSP4 DUSP9 DYNLL1 DYRK2 EDN3 EEIG1 EFNA2 EGFL7 EIF2AK3 EIF3A EIF4G1 EIF5 EN2 ENTPD8 EPHB1 ERBB4 ESAM ETFRF1 EVX2 EXD3 F3 FAM107B FAM110B FAM131A FAM135B FAM20B FAM217B FAM78A FAM78B FAM89A FASN FASTK FAT1 FBXL5 FBXO28 FGF9 FGFR3 FGFRL1 FLI1 FLT3 FMNL1 FNDC5 FOSL1 FOXE1 FSTL3 FURIN FXR1 FXR2 FZR1 GAK GALNT9 GAREM2 GAS1 GATD3 GDF7 GGN GLIS3 GLRX3 GMDS GMPR GNA14 GNA15 GOLGA4 GPC6 GPR132 GPR35 GPR50 GPRC5C GPSM1 GRAMD1A GRIK4 GRIN2D GRN GSTM2 GTF2A1 H2AX HAGH HELZ2 HEXIM1 HID1 HLX HNRNPF HNRNPL HOXA6 HOXC11 HOXD4 HS3ST4 HSD17B14 HSPB7 HUS1 ICA1L IKZF2 IL15RA ILRUN ING2 IQSEC2 IRS1 IRX1 IRX3 ISLR2 ITPKA JADE2 KAZALD1 KCNF1 KCNIP2 KCNK10 KCNQ2 KCNV1 KDM6A KDM6B KHDRBS3 KLF13 KLF14 KLF9 KLHDC8A LARP1B LBX2 LHX1 LHX5 LIN54 LMNA LMNB1 LMNTD2 LMO4 LONRF1 LRIG1 LRP1 LRRC56 LTBP3 LTBP4 LUC7L2 LYL1 LYSMD2 LYSMD3 MAEL MAMLD1 MAN2A1 MAP2K2 MAP2K4 MAP3K20 MAP3K5 MBD3 MCOLN1 MDGA1 MED22 METRNL MICAL1 MMP25 MN1 MRNIP MSANTD3 MSRB2 MUC6 MUS81 MYADM MYO15A MYO1D NAPRT NCOR2 NDRG1 NDST2 NDUFC1 NELFB NFATC1 NFE2L1 NFE2L2 NHLH2 NHSL2 NIBAN2 NKX6-2 NOP14 NPC1L1 NPFFR1 NPHP3 NPHP4 NPPC NPR1 NPR3 NPRL2 NPTX1 NRCAM NRP2 NSMF NT5M NUCKS1 OAT OBSCN OBSL1 ODF2L OPN3 OPTN OST4 OTOP1 OTUD7A OXTR P2RX1 PALLD PANK1 PAPSS1 PARD6B PARP14 PBK PBX3 PCGF2 PCNT PDAP1 PDIA6 PDX1 PEX10 PHLPP1 PIK3CD PIR PISD PLEKHA5 PLLP PLXNC1 PNMA8B PNPLA4 PNPT1 POFUT4 POLR2A POLRMT POU3F1 PPP1R15B PPP2R2C PRDM14 PRDM6 PRDM8 PRKAR1B PROKR2 PRR14 PRR29 PRR5-ARHGAP8 PRSS16 PSMD7 PTDSS1 PTGES3 PTPRS PTX4 RAI1 RAMP3 RANBP17 RAPGEF5 RARA RASAL3 RASGEF1B RASSF1 RASSF10 RASSF5 RBM15B RCN1 RELT RGS22 RHBDL3 RHOB RHOC RHPN1 RIMS4 RNF166 RNF207 RNF217 RNGTT ROBO3 RPE RUNX1 S1PR4 SACK1E SALL3 SAP30 SARAF SCARF2 SERTM1 SETD1A SF3A3 SFI1 SFMBT2 SHISA7 SIK1 SIM2 SIX4 SKOR1 SLC15A3 SLC25A1 SLC25A3 SLC27A5 SLC2A14 SLC38A10 SLC39A4 SLC45A4 SLC5A5 SLC6A15 SLC7A1 SLC7A6 SLC8A1 SLC9A8 SLIRP SLITRK5 SMC6 SMDT1 SMIM20 SMIM24 SMOX SMURF1 SNX9 SOX1 SOX21 SPATA13 SPECC1 SPEN SPMIP5 SPTBN5 STK11 STK11IP SULF2 SUN1 SUSD4 SYCE3 SYNE4 SYT2 SYTL1 TARS1 TBC1D16 TBCA TBX15 TBX3 TBX4 TDRD5 TEF TELO2 TFAP4 TH TIMP2 TJP2 TLCD3B TLCD4 TLE3 TLE6 TM7SF3 TM9SF2 TMCC2 TMEM120A TMEM121 TMEM128 TMEM167A TMEM18 TMEM200B TMEM204 TMEM209 TMEM240 TMEM243 TMEM248 TMEM39A TMEM88 TNFSF12-TNFSF13 TNK2 TPPP3 TRAPPC2B TRIM29 TRIM36 TRIM56 TRIM59 TRMU TRPM2 TSEN54 TST TTC1 TTYH2 TUBA1C TUBB3 TUSC1 UBE2H UBE2J2 UBE2N UNCX UQCC4 USP28 VEZF1 VIPR2 VPS26B VPS28 VWA5B1 WASHC5 WDR17 WIPI2 WNT5A WNT9A WRAP53 WSB1 XPO7 XRCC5 XRN1 YTHDF2 ZBTB7A ZFTRAF1 ZIC5 ZNF213 ZNF296 ZNF337 ZNF367 ZNF433 ZNF512B ZNF536 ZNF598 ZNF618 ZNF624 ZNF667 ZNF703 ZNF777 ZNF8 ZNF853 ZNF865 ZNF875 ZNF880 ZSWIM4
Column: epi-10-1033-s8.xlsx-Fabre_et_al_Table_S6-ENSEMBL
Caption: Click here for additional data file

Genes (540): AACS ABCD4 ACTB ACTN3 ACVR1 ADAMTS18 ADCY1 ADCY4 ADGRB1 ADGRL2 ADIPOR1 ADRA1D ADRA2A AFG2B AIRE ALG10 ALKAL2 ALLC ALX4 AMOTL2 ANKHD1-EIF4EBP3 ANKRD46 ANKRD62 ANKRD63 APLF APOBR AQP12A ARHGAP23 ARHGAP39 ARHGEF16 ARHGEF4 ARHGEF7 ARPP19 ARVCF ASS1 ATP1B1 ATP8B1 BAIAP2L2 BAZ2B BCAP31 BCL11A BCOR BFSP1 BLVRA BMP4 BPNT2 BRI3 BRSK2 BTBD2 C1orf159 C2CD4D C8orf76 C9orf43 C9orf50 CA7 CACNA1A CACNA1C CADM3 CAMSAP3 CAPN15 CASKIN1 CBLN4 CBX2 CBY3 CCND2 CD24 CD38 CDC50B CDH15 CDIPT CDK3 CELF5 CEND1 CEP295 CES4A CETN1 CHLSN CHMP6 CHP2 CIPC CKAP4 CLEC16A CLSTN1 CNTNAP1 COPS6 COQ3 CRABP2 CRB2 CREB1 CREBZF CRIP2 CSK CTXN1 CUX1 CYB5R3 CYP26B1 CYP2W1 CYP4X1 CYTH1 DCAF15 DCUN1D4 DDX39A DDX47 DENND1B DENND2B DGKQ DGKZ DHRS3 DLEC1 DNAAF2 DNAH17 DNAH5 DNLZ DOCK8 DPF1 DPP3 DPYSL2 DRC3 DRD3 DTNB DUS4L DUSP4 DUSP9 DYNLL1 DYRK2 EDN3 EEIG1 EFNA2 EGFL7 EIF2AK3 EIF3A EIF4G1 EIF5 EN2 ENTPD8 EPHB1 ERBB4 ESAM ETFRF1 EVX2 EXD3 F3 FAM107B FAM110B FAM131A FAM135B FAM20B FAM217B FAM78A FAM78B FAM89A FASN FASTK FAT1 FBXL5 FBXO28 FGF9 FGFR3 FGFRL1 FLI1 FLT3 FMC1-LUC7L2 FMNL1 FNDC5 FOSL1 FOXE1 FSTL3 FURIN FXR1 FXR2 FZR1 GAK GALNT9 GAREM2 GAS1 GATD3 GDF7 GGN GLIS3 GLRX3 GMDS GMPR GNA14 GNA15 GOLGA4 GPC6 GPR132 GPR35 GPR50 GPRC5C GPSM1 GRAMD1A GRIK4 GRIN2D GRN GSTM2 GTF2A1 H2AX HAGH HELZ2 HEXIM1 HID1 HLX HNRNPF HNRNPL HOXA6 HOXC11 HOXD4 HS3ST4 HSD17B14 HSPB7 HUS1 ICA1L IKZF2 IL15RA ILRUN ING2 IQSEC2 IRS1 IRX1 IRX3 ISLR2 ITPKA JADE2 KAZALD1 KCNF1 KCNIP2 KCNK10 KCNQ2 KCNV1 KDM6A KDM6B KHDRBS3 KLF13 KLF14 KLF9 KLHDC8A LARP1B LBX2 LHX1 LHX5 LIN54 LMNA LMNB1 LMNTD2 LMO4 LONRF1 LRIG1 LRP1 LRRC56 LTBP3 LTBP4 LYL1 LYSMD2 LYSMD3 MAEL MAMLD1 MAN2A1 MAP2K2 MAP2K4 MAP3K20 MAP3K5 MBD3 MCOLN1 MDGA1 MED22 METRNL MICAL1 MMP25 MN1 MRNIP MSANTD3 MSRB2 MTCL3 MUC6 MUS81 MYADM MYO15A MYO1D NAPRT NCOR2 NDRG1 NDST2 NDUFC1 NELFB NFATC1 NFE2L1 NFE2L2 NHLH2 NHSL2 NIBAN2 NKX6-2 NOP14 NPC1L1 NPFFR1 NPHP3 NPHP4 NPPC NPR1 NPR3 NPRL2 NPTX1 NRCAM NRP2 NSMF NT5M NUCKS1 OAT OBSCN OBSL1 ODF2L OPN3 OPTN OST4 OTOP1 OTUD7A OXTR P2RX1 PALLD PANK1 PAPSS1 PARD6B PARP14 PBK PBX3 PCGF2 PCNT PDAP1 PDIA6 PDX1 PEX10 PHLPP1 PIK3CD PIR PISD PLEKHA5 PLLP PLXNC1 PNMA8B PNPLA4 PNPT1 POFUT4 POLR2A POLRMT POU3F1 PPP1R15B PPP2R2C PRDM14 PRDM6 PRDM8 PRKAR1B PROKR2 PRR14 PRR29 PRR5-ARHGAP8 PRSS16 PSMD7 PTDSS1 PTGES3 PTPRS PTX4 RAI1 RAMP3 RANBP17 RAPGEF5 RARA RASAL3 RASGEF1B RASSF1 RASSF10 RASSF5 RBM15B RCN1 RELT RGS22 RHBDL3 RHOB RHOC RHPN1 RIMS4 RNF166 RNF207 RNF217 RNGTT ROBO3 RPE RUNX1 S1PR4 SACK1E SALL3 SAP30 SARAF SCARF2 SERTM1 SETD1A SF3A3 SFI1 SFMBT2 SHANK3 SHISA7 SIK1 SIM2 SIX4 SKOR1 SLC15A3 SLC25A1 SLC25A3 SLC27A5 SLC2A14 SLC38A10 SLC39A4 SLC45A4 SLC5A5 SLC6A15 SLC7A1 SLC7A6 SLC8A1 SLC9A8 SLIRP SLITRK5 SMC6 SMDT1 SMIM10L1 SMIM20 SMIM24 SMOX SMURF1 SNX9 SOX1 SOX21 SPATA13 SPECC1 SPEN SPMIP5 SPTBN5 STK11 STK11IP STXBP5 SULF2 SUN1 SUSD4 SYCE3 SYNE4 SYT2 SYTL1 TARS1 TBC1D16 TBCA TBX15 TBX3 TBX4 TDRD5 TEF TELO2 TFAP4 TH TIGD5 TIMP2 TJP2 TLCD3B TLCD4 TLE3 TLE6 TM7SF3 TM9SF2 TMCC2 TMEM120A TMEM121 TMEM128 TMEM167A TMEM18 TMEM200B TMEM204 TMEM209 TMEM240 TMEM243 TMEM248 TMEM39A TMEM88 TNFSF12-TNFSF13 TNK2 TPPP3 TRAPPC2B TRIM29 TRIM36 TRIM56 TRIM59 TRMU TRPM2 TSEN54 TST TTC1 TTYH2 TUBA1C TUBB3 TUSC1 UBE2H UBE2J2 UBE2N UNCX UQCC4 USP28 VEZF1 VIPR2 VPS26B VPS28 VWA5B1 WASHC5 WDR17 WIPI2 WNT5A WNT9A WRAP53 WSB1 XPO7 XRCC5 XRN1 YTHDF2 ZBTB7A ZFTRAF1 ZIC5 ZNF213 ZNF296 ZNF337 ZNF367 ZNF433 ZNF512B ZNF536 ZNF598 ZNF618 ZNF624 ZNF667 ZNF703 ZNF777 ZNF8 ZNF853 ZNF865 ZNF875 ZNF880 ZSWIM4
Column: epi-10-1033-s8.xlsx-Fabre_et_al_Table_S6-SYMBOL
Caption: Click here for additional data file

Genes (723): AARS2 ABHD2 ABLIM2 ABTB1 ACOT9 ACP5 ACSF2 ACSL3 ACTN1 ACTR3 ADAMTS15 ADAMTSL3 ADAR ADCK2 ADD3 ADGRL1 ADGRL2 ADM ADNP2 ADRB3 AGAP1 AGTR1 AHNAK AJM1 ALG10 ALG2 AMOTL1 AMZ1 ANKMY1 ANKRD28 ANKRD33B ANKRD52 ANP32B AP3B2 AP5B1 AP5Z1 APRT ARHGAP22 ARHGAP29 ARHGAP6 ARHGEF16 ARHGEF39 ARID3C ARID4A ARRDC1 ARSA ASB1 ASCC2 ASNS ATF1 ATP5F1D ATP6V0A2 ATP8B1 ATRNL1 ATXN1 ATXN10 AUTS2 BAHD1 BARHL1 BCAP31 BCL7C BCOR BCORL1 BET1 BHLHA9 BICDL2 BOK BRCA2 BRINP1 BUB3 C10orf95 C1orf159 C1orf35 C2orf72 C9orf40 CA8 CACNA1G CACNA1I CACNB2 CACNB3 CACNG4 CAMTA1 CAPN2 CASKIN1 CAST CASZ1 CBARP CBLB CCDC117 CCDC158 CCDC185 CCDC40 CCNA2 CCNL1 CD38 CD83 CDC20 CDC34 CDC42 CDC42BPB CDH2 CDK18 CDK2AP1 CELF1 CELSR1 CENPB CERS6 CFAP184 CHAD CHCHD3 CHRAC1 CHST12 CLCN7 CLDN11 CLN6 CMTM4 CNKSR2 CNNM1 CNNM2 CNPY1 CNTFR COBLL1 COL14A1 COL27A1 COL4A1 COL9A2 COP1 COPB2 CORO1A COX4I1 COX6A1 CPEB1 CPEB3 CREB3L1 CRIM1 CRYBA2 CRYBG3 CSMD2 CSNK1A1 CUEDC1 CUL3 CWC27 CXXC5 CYP46A1 CYSTM1 D2HGDH DAZAP2 DBH DBNL DDA1 DEDD2 DENND1B DES DHX30 DIAPH3 DIXDC1 DLK1 DLL1 DLX1 DMRT2 DMRTA2 DNAAF9 DNAL4 DNMT1 DNMT3A DRC8 DSTN DTD1 DUSP1 DUSP15 DUSP7 DUSP8 DYNC2I1 EBF2 ECPAS EDIL3 EFNA2 EIF2B2 EIF3K EIF4EBP2 ELF4 ELFN1 ELL2 ELOVL5 EMC9 EMP2 ENAH ENDOD1 ENO3 EPB41L1 EPHA10 EPHB1 EPM2A EPS8L2 ERICH1 ETHE1 ETV5 EVI5 EVL EXOSC7 EZH2 EZR FADS3 FAM120A FAM131B FAM163A FAM174C FAM222A FAM91A1 FANCA FAT1 FBN3 FBXL14 FBXO2 FEM1B FER FGF12 FGFRL1 FIS1 FLT3 FLT4 FNDC11 FNDC4 FOXD3 FOXE1 FOXL2 FOXO3 FUBP3 FUT4 GABARAPL2 GABRQ GADD45G GAS1 GCDH GCH1 GDF7 GET4 GINS2 GJB2 GNA12 GNAS GNPNAT1 GOLM1 GPC1 GPD1L GPS2 GPX4 GTF3C4 H1-0 H1-10 H2AZ1 HAPSTR1 HELZ2 HERC4 HES2 HFM1 HHIP HIPK3 HIVEP1 HIVEP2 HK1 HMGB1 HMX1 HMX2 HOXC8 HOXD11 HOXD12 HSD11B2 HSP90AB1 HSPB7 HTR1F HTR7 HTT HUWE1 HYOU1 ICAM5 IER2 IFNGR2 IGF2BP1 IL15 IL15RA IL18R1 INHBB INPP4A INSIG1 INTS8 IRF2 IRF2BP2 IRF2BPL IRF8 IRS1 IRS2 IRX2 IRX5 ISOC2 ITGB2 ITPRIPL2 JAG2 KCMF1 KCND3 KCNIP3 KCNK10 KCNMB4 KCNN1 KCNV1 KDELR1 KIAA0232 KIAA1217 KIAA1614 KIF26B KLF13 KLHDC2 KLHL14 KLHL21 KLHL35 KMT2B KMT5A KPNA2 KRCC1 L2HGDH LACTB LARGE1 LCORL LGR4 LHX5 LIN7B LIN9 LLGL1 LMO4 LPAR1 LRFN3 LRRC24 LSM1 LY6K LYL1 MAD2L2 MAF MAFF MAK16 MAN1A1 MAN1C1 MAN2A2 MAP1LC3B MAP2K3 MAP3K3 MAP6D1 MAP7D1 MAPK7 MARCHF5 MARK2 MARVELD1 MCM8 MCRS1 MDFI MDK ME1 MECP2 MED12 MED26 MEF2A MEIS2 MEX3C MGAT5B MICAL3 MICALL1 MIER3 MIF4GD MKLN1 MKNK1 MLYCD MMP25 MNT MNX1 MOB2 MOSPD1 MPLKIP MRPL14 MRPL38 MSH3 MSRB1 MTMR10 MTMR12 MTMR14 MTR MTSS1 MYBPC2 MYCBP2 MYOD1 MYT1 N4BP2 NAA30 NAALADL2 NCR2 NDE1 NDUFA7 NDUFB1 NEMF NGFR NIPAL1 NIT2 NKAIN3 NKAP NKPD1 NKX1-2 NKX2-2 NKX2-8 NKX6-2 NMT2 NOD1 NOL4 NOL4L NOS1AP NOTCH1 NPDC1 NPEPPS NPHS1 NPM2 NPR1 NR2C2AP NR2F6 NRXN1 NTHL1 NTN3 NTRK2 NUDT16L1 NYX ONECUT2 OPRD1 ORC6 OTUD1 OTUD7A P2RX2 P4HB PABPN1 PAFAH1B1 PALD1 PAPLN PAPOLA PARP12 PCDH19 PCNX4 PCTP PDE2A PDE7A PDGFA PDS5B PFDN4 PFKFB3 PHC2 PHF10 PINK1 PITPNC1 PITX2 PLCD3 PLD4 PLEC PLEKHG2 PLEKHG5 PLEKHH1 PLPPR5 PLXNA3 PLXNB1 PNMA2 POC1B POLE POLG2 POU2F1 POU3F1 PPIC PPM1K PPP1CA PPP1R12C PPP1R15B PPP1R9A PPP2R5E PPP4R3A PPP6R2 PRDM8 PRKAR1A PRKAR1B PRKCZ PRMT3 PRR18 PRR35 PRRG3 PRUNE2 PSD2 PSD3 PSIP1 PSMD11 PSMD14 PTK2B PTPN14 PTPRM PTPRS PTPRU PWWP3A QKI R3HCC1 RAB14 RAB27A RAB3GAP1 RAD21L1 RAD23B RAD52 RAP1A RARG RARRES1 RASA3 RASGRP2 RAX RCC2 RCCD1 REEP1 RETREG1 RFFL RFX1 RGS20 RGS9BP RHBG RHOT1 RIPK2 RNF149 RNF152 RNF220 RNPEPL1 RNPS1 ROBO3 ROR2 RPGR RPH3AL RPS19BP1 RRAS RRAS2 RREB1 RRM2 RSF1 SAMD11 SAMTOR SATB2 SBK2 SBNO2 SC5D SCAND1 SCAPER SCUBE2 SDE2 SDK1 SEC11A SERINC5 SERTAD1 SF1 SFRP1 SH3RF3 SHANK2 SHFL SHH SIAH1 SINHCAF SIX3 SIX4 SKOR2 SLAIN1 SLC12A7 SLC23A2 SLC25A53 SLC30A1 SLC35G2 SLC37A4 SLC39A10 SLC5A5 SLC6A1 SLC6A15 SLC7A6 SMAD7 SMARCD3 SMIM1 SMIM15 SMIM43 SMURF1 SNAPC1 SNX22 SNX33 SORBS3 SOX10 SOX11 SOX21 SP2 SP9 SPECC1L SPIDR SPMIP4 SPRED1 SPRY2 SPRYD4 SQSTM1 SRSF5 SSBP4 SSR1 SSTR2 STC2 STK24 STK39 STMP1 STOX2 SULF2 SUN2 SYDE2 SYF2 SYMPK SYNCRIP SYNM SYT9 SYTL1 TAX1BP1 TBL1XR1 TBX1 TBX15 TCF3 TCFL5 TDRP TET3 TEX15 TGFA TGFBRAP1 THAP6 THBD TIMM29 TIMP2 TJP1 TMEM121 TMEM151A TMEM170B TMEM181 TMEM235 TMEM239 TMEM242 TMEM254 TMEM87B TMSB15B TNNI2 TNRC18 TNRC6A TOB2 TPP2 TRAM1 TRERF1 TRH TRIM11 TSEN54 TSHZ3 TTC3 TTLL12 TTPA TUBB6 TUT4 UBAC2 UBE2G1 UBE2O UBE2Q2 UBE2W UBE3A UBE3C UBN1 UBP1 UBQLN1 UNCX UQCRFS1 USP13 USP38 VAPA VEGFB VSIG10 VWCE WDR1 WDR5 WNT10A WNT11 WRAP73 WWC3 XKR8 XPNPEP3 XRCC2 XYLT1 YBX3 YWHAE ZBED4 ZBTB2 ZBTB20 ZBTB42 ZBTB45 ZBTB46 ZC3H14 ZC3H4 ZC3H6 ZC3H7B ZCCHC18 ZEB1 ZFPM2 ZKSCAN8 ZMIZ1 ZMYM2 ZNF136 ZNF256 ZNF274 ZNF284 ZNF337 ZNF35 ZNF425 ZNF436 ZNF500 ZNF507 ZNF512 ZNF513 ZNF519 ZNF550 ZNF662 ZNF667 ZNF71 ZNF730 ZNF732 ZNF813 ZNRF2
Column: epi-10-1033-s9.xlsx-Fabre_et_al_Table_S7-ENSEMBL
Caption: Click here for additional data file

Genes (723): AARS2 ABHD2 ABLIM2 ABTB1 ACOT9 ACP5 ACSF2 ACSL3 ACTN1 ACTR3 ADAMTS15 ADAMTSL3 ADAR ADCK2 ADD3 ADGRL1 ADGRL2 ADM ADNP2 ADRB3 AGAP1 AGTR1 AHNAK AJM1 ALG10 ALG2 AMOTL1 AMZ1 ANKMY1 ANKRD28 ANKRD33B ANKRD52 ANP32B AP3B2 AP5B1 AP5Z1 APRT ARHGAP22 ARHGAP29 ARHGAP6 ARHGEF16 ARHGEF39 ARID3C ARID4A ARRDC1 ARSA ASB1 ASCC2 ASNS ATF1 ATP5F1D ATP6V0A2 ATP8B1 ATRNL1 ATXN1 ATXN10 AUTS2 BAHD1 BARHL1 BCAP31 BCL7C BCOR BCORL1 BET1 BHLHA9 BICDL2 BOK BRCA2 BRINP1 BUB3 C10orf95 C1orf159 C1orf35 C2orf72 C9orf40 CA8 CACNA1G CACNA1I CACNB2 CACNB3 CACNG4 CAMTA1 CAPN2 CASKIN1 CAST CASZ1 CBARP CBLB CCDC117 CCDC158 CCDC185 CCDC39 CCDC40 CCNA2 CCNL1 CD38 CD83 CDC20 CDC34 CDC42 CDC42BPB CDH2 CDK18 CDK2AP1 CELF1 CELSR1 CENPB CERS6 CFAP184 CHAD CHCHD3 CHRAC1 CHST12 CLCN7 CLDN11 CLN6 CMTM4 CNKSR2 CNNM1 CNNM2 CNPY1 CNTFR COBLL1 COL14A1 COL27A1 COL4A1 COL9A2 COP1 COPB2 CORO1A COX4I1 COX6A1 CPEB1 CPEB3 CREB3L1 CRIM1 CRYBA2 CRYBG3 CSMD2 CSNK1A1 CUEDC1 CUL3 CWC27 CXXC5 CYP46A1 CYSTM1 D2HGDH DAZAP2 DBH DBNL DDA1 DEDD2 DENND1B DES DHX30 DIAPH3 DIXDC1 DLK1 DLL1 DLX1 DMRT2 DMRTA2 DNAAF9 DNAL4 DNMT1 DNMT3A DRC8 DSTN DTD1 DUSP1 DUSP15 DUSP7 DUSP8 DYNC2I1 EBF2 ECPAS EDIL3 EFNA2 EIF2B2 EIF3K EIF4EBP2 ELF4 ELFN1 ELL2 ELOVL5 EMC9 EMP2 ENAH ENDOD1 ENO3 EPB41L1 EPHA10 EPHB1 EPM2A EPS8L2 ERICH1 ETHE1 ETV5 EVI5 EVL EXOSC7 EZH2 EZR FADS3 FAM120A FAM131B FAM163A FAM174C FAM222A FAM91A1 FANCA FAT1 FBN3 FBXL14 FBXO2 FEM1B FER FGF12 FGFRL1 FIS1 FLT3 FLT4 FNDC11 FNDC4 FOXD3 FOXE1 FOXL2 FOXO3 FUBP3 FUT4 GABARAPL2 GABRQ GADD45G GAS1 GCDH GCH1 GDF7 GET4 GINS2 GJB2 GNA12 GNAS GNPNAT1 GOLM1 GPC1 GPD1L GPS2 GPX4 GTF3C4 H1-0 H1-10 H2AZ1 HAPSTR1 HELZ2 HERC4 HES2 HFM1 HHIP HIPK3 HIVEP1 HIVEP2 HK1 HMGB1 HMX1 HMX2 HOXC8 HOXD11 HOXD12 HSD11B2 HSP90AB1 HSPB7 HTR1F HTR7 HTT HUWE1 HYOU1 ICAM5 IER2 IFNGR2 IGF2BP1 IL15 IL15RA IL18R1 INHBB INPP4A INSIG1 INTS8 IRF2 IRF2BP2 IRF2BPL IRF8 IRS1 IRS2 IRX2 IRX5 ISOC2 ITGB2 ITPRIPL2 JAG2 KCMF1 KCND3 KCNIP3 KCNK10 KCNMB4 KCNN1 KCNV1 KDELR1 KIAA0232 KIAA1217 KIAA1614 KIF26B KLF13 KLHDC2 KLHL14 KLHL21 KLHL35 KMT2B KMT5A KPNA2 KRCC1 L2HGDH LACTB LARGE1 LCORL LGR4 LHX5 LIN7B LIN9 LLGL1 LMO4 LPAR1 LRFN3 LRRC24 LSM1 LY6K LYL1 MAD2L2 MAF MAFF MAK16 MAN1A1 MAN1C1 MAN2A2 MAP1LC3B MAP2K3 MAP3K3 MAP6D1 MAP7D1 MAPK7 MARCHF5 MARK2 MARVELD1 MCM8 MCRS1 MDFI MDK ME1 MECP2 MED12 MED26 MEF2A MEIS2 MEX3C MGAT5B MICAL3 MICALL1 MIER3 MIF4GD MKLN1 MKNK1 MLYCD MMP25 MNT MNX1 MOB2 MOSPD1 MPLKIP MRPL14 MRPL38 MSH3 MSRB1 MTMR10 MTMR12 MTMR14 MTR MTSS1 MYBPC2 MYCBP2 MYOD1 MYT1 N4BP2 NAA30 NAALADL2 NCR2 NDE1 NDUFA7 NDUFB1 NEMF NGFR NIPAL1 NIT2 NKAIN3 NKAP NKPD1 NKX1-2 NKX2-2 NKX2-8 NKX6-2 NMT2 NOD1 NOL4 NOL4L NOS1AP NOTCH1 NPDC1 NPEPPS NPHS1 NPM2 NPR1 NR2C2AP NR2F6 NRXN1 NTHL1 NTN3 NTRK2 NUDT16L1 NYX ONECUT2 OPRD1 ORC6 OTUD1 OTUD7A P2RX2 P4HB PABPN1 PAFAH1B1 PALD1 PAPLN PAPOLA PARP12 PCDH19 PCNX4 PCTP PDE2A PDE7A PDGFA PDS5B PFDN4 PFKFB3 PHC2 PHF10 PINK1 PITPNC1 PITX2 PLCD3 PLD4 PLEC PLEKHG2 PLEKHG5 PLEKHH1 PLPPR5 PLXNA3 PLXNB1 PNMA2 POC1B POLE POLG2 POU2F1 POU3F1 PPIC PPM1K PPP1CA PPP1R12C PPP1R15B PPP1R9A PPP2R5E PPP4R3A PPP6R2 PRDM8 PRKAR1A PRKAR1B PRKCZ PRMT3 PRR18 PRR35 PRRG3 PRUNE2 PSD2 PSD3 PSIP1 PSMD11 PSMD14 PTK2B PTPN14 PTPRM PTPRS PTPRU QKI R3HCC1 RAB14 RAB27A RAB3GAP1 RAD21L1 RAD23B RAD52 RAP1A RARG RARRES1 RASA3 RASGRP2 RAX RCC2 RCCD1 REEP1 RETREG1 RFFL RFX1 RGS20 RGS9BP RHBG RHOT1 RIPK2 RNF149 RNF152 RNF220 RNPEPL1 RNPS1 ROBO3 ROR2 RPGR RPH3AL RPS19BP1 RRAS RRAS2 RREB1 RRM2 RSF1 SAMD11 SAMTOR SATB2 SBK2 SBNO2 SC5D SCAND1 SCAPER SCUBE2 SDE2 SDK1 SEC11A SERINC5 SERTAD1 SF1 SFRP1 SH3RF3 SHANK2 SHFL SHH SIAH1 SINHCAF SIX3 SIX4 SKOR2 SLAIN1 SLC12A7 SLC23A2 SLC25A53 SLC30A1 SLC35G2 SLC37A4 SLC39A10 SLC5A5 SLC6A1 SLC6A15 SLC7A6 SMAD7 SMARCD3 SMIM1 SMIM15 SMIM43 SMURF1 SNAPC1 SNX22 SNX33 SORBS3 SOX10 SOX11 SOX21 SP2 SP9 SPECC1L SPIDR SPMIP4 SPRED1 SPRY2 SPRYD4 SQSTM1 SRSF5 SSBP4 SSR1 SSTR2 STC2 STK24 STK39 STMP1 STOX2 SULF2 SUN2 SYDE2 SYF2 SYMPK SYNCRIP SYNM SYT9 SYTL1 TAX1BP1 TBL1XR1 TBX1 TBX15 TCF3 TCFL5 TDRP TET3 TEX15 TGFA TGFBRAP1 THAP6 THBD TIMM29 TIMP2 TJP1 TMEM121 TMEM151A TMEM170B TMEM181 TMEM235 TMEM239 TMEM242 TMEM254 TMEM87B TMSB15B TNNI2 TNRC18 TNRC6A TOB2 TPP2 TRAM1 TRERF1 TRH TRIM11 TSEN54 TSHZ3 TTC3 TTLL12 TTPA TUBB6 TUT4 UBAC2 UBE2G1 UBE2O UBE2Q2 UBE2W UBE3A UBE3C UBN1 UBP1 UBQLN1 UNCX UQCRFS1 USP13 USP38 VAPA VEGFB VSIG10 VWCE WDR1 WDR5 WNT10A WNT11 WRAP73 WWC3 XKR8 XPNPEP3 XRCC2 XYLT1 YBX3 YWHAE ZBED4 ZBTB2 ZBTB20 ZBTB42 ZBTB45 ZBTB46 ZC3H14 ZC3H4 ZC3H6 ZC3H7B ZCCHC18 ZEB1 ZFPM2 ZKSCAN8 ZMIZ1 ZMYM2 ZNF136 ZNF256 ZNF274 ZNF284 ZNF337 ZNF35 ZNF425 ZNF436 ZNF500 ZNF507 ZNF512 ZNF513 ZNF519 ZNF550 ZNF662 ZNF667 ZNF71 ZNF730 ZNF732 ZNF813 ZNRF2
Column: epi-10-1033-s9.xlsx-Fabre_et_al_Table_S7-SYMBOL
Caption: Click here for additional data file

Genes (206): ACAP2 ACP5 ADGRB1 ADM2 AFF1 AMFR ANKDD1B AP1S2 AP2M1 ATOH7 ATP11B ATP2C2 B3GALT6 B4GALNT4 BARHL1 BARHL2 BCOR BICC1 BICDL2 BLTP1 BMI1 C11orf68 C7orf25 C8orf34 CACNA1G CARD9 CAST CCND2 CD83 CDK13 CDS1 CEP104 CEP131 CETN2 CFAP97 CHCHD3 CHGA CHMP6 CHRM3 CLASP1 CLPTM1 CNOT11 CNTFR COLEC12 COPG1 CRY2 CTC1 CTIF CYP26B1 DAPK1 DEFA5 DNAL4 DRAP1 DUSP8 DYNC1LI2 EIF4EBP1 ENGASE EPHB1 ETV5 F3 FAM53A FAT1 FAT3 FBXO43 FEZF2 FMR1 FOXJ2 FOXN3 FOXP1 GBX2 GFOD1 GLIPR2 GMFB GNAI2 GNAS GPR25 GPR68 GRK5 HERPUD2 HIP1R HLX HMGA2 HOXB1 HOXD4 HP1BP3 HTR7 ICA1L ID2 IHH ITGAV ITPRIPL2 JPH4 KCNIP2 KCNK1 KCNQ5 KDM4B KDM6B KLHL21 LBX2 LRRC32 LRRC58 LRRFIP2 LYL1 MAF MAP4K5 MAP9 MATCAP2 MET METRNL MGAT4A MN1 MPV17L2 MRTFA MTMR12 MTSS1 MYCBP2 MYDGF MYRIP NAA60 NALF2 NAP1L4 NCBP2AS2 NGFR NHERF1 NME1-NME2 NMT2 NOVA1 NR1I2 NRARP NRP2 NSD2 P4HB PANK1 PARP14 PDS5B PHKA1 PIK3CD PIP5K1B PLEKHG2 PLEKHH1 PLXNC1 POGLUT2 PPFIA3 PRR18 PSMC5 PTK7 PWWP3A PYGO1 RAB15 RAMP1 RBM6 RPL36 RPS6KA3 SCCPDH SCN1B SETD1A SETD9 SGO1 SH2B3 SH3GL1 SLC25A14 SLC30A10 SLC4A3 SLMAP SMAD7 SMIM24 SNAP23 SOCS6 SORCS1 SPG7 SPMIP4 SPTBN2 SRPK2 SRSF5 ST8SIA2 STAU2 STOX2 SULF2 SYNCRIP TGFBR3 THAP12 TKT TLE4 TMCO1 TMEM181 TMEM192 TMEM219 TMEM9 TNRC6B TRIB3 TUB TWIST2 USP28 VANGL2 VMA21 VRK2 XPNPEP1 ZBTB40 ZFP41 ZFTA ZIC2 ZMYM3 ZNF552 ZNF567 ZNF695 ZNHIT3
Column: epi-10-1033-s10.xlsx-Fabre_et_al_Table_S8-ENSEMBL
Caption: Click here for additional data file

Genes (207): ACAP2 ACP5 ADGRB1 ADM2 AFF1 AMFR ANKDD1B AP1S2 AP2M1 ATOH7 ATP11B ATP2C2 B3GALT6 B4GALNT4 BARHL1 BARHL2 BCOR BICC1 BICDL2 BLTP1 BMI1 C11orf68 C7orf25 C8orf34 CACNA1G CARD9 CAST CCND2 CD83 CDK13 CDS1 CEP104 CEP131 CETN2 CFAP97 CHCHD3 CHGA CHMP6 CHRM3 CLASP1 CLPTM1 CNOT11 CNTFR COLEC12 COPG1 CRY2 CTC1 CTIF CYP26B1 DAPK1 DEFA5 DNAL4 DRAP1 DUSP8 DYNC1LI2 EIF4EBP1 ENGASE EPHB1 ETV5 F3 FAM53A FAT1 FAT3 FBXO43 FEZF2 FMR1 FOXJ2 FOXN3 FOXP1 GBX2 GFOD1 GLIPR2 GMFB GNAI2 GNAS GPR25 GPR68 GRK5 HERPUD2 HIP1R HLX HMGA2 HOXB1 HOXD4 HP1BP3 HTR7 ICA1L ID2 IHH IQCJ-SCHIP1 ITGAV ITPRIPL2 JPH4 KCNIP2 KCNK1 KCNQ5 KDM4B KDM6B KLHL21 LBX2 LRRC32 LRRC58 LRRFIP2 LYL1 MAF MAP4K5 MAP9 MATCAP2 MET METRNL MGAT4A MN1 MPV17L2 MRTFA MTMR12 MTSS1 MYCBP2 MYDGF MYRIP NAA60 NALF2 NAP1L4 NCBP2AS2 NGFR NHERF1 NME2 NMT2 NOVA1 NR1I2 NRARP NRP2 NSD2 P4HB PAGR1 PANK1 PARP14 PDS5B PHKA1 PIK3CD PIP5K1B PLEKHG2 PLEKHH1 PLXNC1 POGLUT2 PPFIA3 PRR18 PSMC5 PTK7 PYGO1 RAB15 RAMP1 RBM6 RPL36 RPS6KA3 SCCPDH SCN1B SETD1A SETD9 SGO1 SH2B3 SH3GL1 SLC25A14 SLC30A10 SLC4A3 SLMAP SMAD7 SMIM24 SNAP23 SOCS6 SORCS1 SPG7 SPMIP4 SPTBN2 SRPK2 SRSF5 ST8SIA2 STAU2 STOX2 SULF2 SYNCRIP TGFBR3 THAP12 TKT TLE4 TMCO1 TMEM181 TMEM192 TMEM219 TMEM9 TNRC6B TRIB3 TUB TWIST2 USP28 VANGL2 VMA21 VRK2 XPNPEP1 ZBTB40 ZFP41 ZFTA ZIC2 ZMYM3 ZNF552 ZNF567 ZNF695 ZNHIT3
Column: epi-10-1033-s10.xlsx-Fabre_et_al_Table_S8-SYMBOL
Caption: Click here for additional data file

Paper: PMC6190185
